Paper: PMC12887983
Source: Rummagene, which extracts columns of genes from supplementary tables. Genes are given as human symbols even where the study used another organism, and not in the table's order.

Column: pr5c00459.nxml-1-gene
Genes (6): ATXN2, BMP2, MAP2K5, RHPN2, SH2B3, SLC6A18

Column: pr5c00459_si_001.pdf-1-AGL
Genes (23): ACTR1B, BOC, GC, HHIP, L1TD1, LAMC1, LMNB1, LRIG1, LRRC34, MANBA, MYNN, NABP1, PARP15, PNKD, PPP1R21, SF3A3, SLC25A26, SLC6A18, SLCO2A1, TANC1, TERT, TET2, TTC22

Column: pr5c00459_si_001.pdf-2-RP11-357F12_1
Genes (22): A1CF, BMP5, CHD1, CYP17A1, EDN1, EIF3H, FASTKD4, FKBP5, HLA-B, HLA-DQA1, LPAR1, NKX2-3, NOTCH4, POU5F1B, SLC22A3, TBC1D22B, TCF7L2, TFEB, TNS3, TPD52L3, VTI1A, ZMIZ1

Column: pr5c00459_si_001.pdf-3-RP11-575N15_1
Genes (26): ARHGAP42, ATF1, ATXN2, CCND2, CHRDL2, COL4A2, CYP2R1, FADS1, FADS2, FEN1, KLF5, LARP4, LRP1, MYRF, NADSYN1, NOS1, NTN4, PLEKHG6, POLD3, POU2AF2, POU2AF3, SBF2, SH2B3, SMAD9, TBX3, TRPC6

Column: pr5c00459_si_001.pdf-4-BMP4
Genes (23): B9D2, CDH1, CDH3, CRTC3, FMN1, GNAS, GREM1, LAMA5, MAMSTR, MAP2K5, MZF1, NXN, PREX1, RHPN2, RIPOR3, RTEL1, SCG5, SMAD3, SMAD6, SMAD7, TMEM238L, TMEM91, TOX2

Column: pr5c00459_si_001.pdf-9-ZMIZ1
Genes (8): CCND2, FADS2, MYRF, POLD3, SLC6A18, TBC1D22B, TBX3, TNS3
